Source: Rummagene, which extracts columns of genes from supplementary tables. Genes are given as human symbols even where the study used another organism, and not in the table's order.

Genes (86): ACTN1, ADISSP, AGPAT2, ALDH3B1, APH1A, ARG2, ATOX1, BHLHE40, BTG2, CA4, CCPG1, CDC34, CEBPA, CKB, CLCN7, CLXN, CTBP1, CTSD, DKK1, DND1, DNPEP, FAM168A, FAM89B, FPGS, GJB1, GMIP, GNB2, GRK6, HDAC5, HK3, HLX, IER2, JUN, JUNB, KDM2A, LMBR1L, MAP2K3, MAZ, MCOLN1, MMP14, MYO1B, NDST4, NDUFB1, NELFB, NFKB2, NFKBIA, NFKBIB, NR1D1, NR4A1, OCEL1, PALM, PDE3A, PEX26, PGAP6, PI4KB, PIM1, PLEK, PLK3, PPIF, PPP1R15A, PRDM12, PSMC3IP, PTPN6, REM1, RHBDF2, RRP7A, S100A11, SLC39A2, SLC66A2, SLC75A1, SOCS3, SRD5A1, STRN, STXBP2, TBCA, TFEB, THRA, TMED1, TNF, TNIP1, TRIM28, TRMT2B, TSC22D4, UBTD1, ZC3H3, ZFP36
Column: Table_2.XLSX-The_uniformly_up-regulated_DEGs-Gene
Caption: and 64 uniformly expressed genes with high and low BMD by UpSetR, respectively (Figures **2**)  The uniformly up-regulated DEGs in low BMD samples  Click here for additional data file

Genes (63): ADA, ALG11, ANAPC5, APOLD1, ARHGEF6, ARL4C, BACH1, BUD23, CACNA2D3, CASC3, CCT7, CD1B, CD1C, CDK5RAP1, CDK5RAP3, CENPN, CETN3, CLK4, COQ7, DAP3, DDX47, DGUOK, DMTF1, EEF1B2, EIF4A3, GGPS1, GLT8D1, HBP1, HLA-DPB1, HSPA14, IRAG2, IRF8, ITGB3BP, KARS1, MAP1LC3B, MEP1A, MPHOSPH10, MYLIP, NUP88, OSBPL1A, OXSM, P2RY14, PDCD10, POGLUT1, PPWD1, PTPRR, RAB8B, RARS1, RESF1, SF3B1, SKAP2, SLC7A4, TBC1D4, TBP, TMEM50B, TTC13, USP9X, UTP14A, UTP14C, WDR5B, ZNF175, ZNF211, ZNF91
Column: Table_1.XLSX-The_uniformly_up-regulated_DEGs-Gene
Caption: uniformly expressed genes with high and low BMD by UpSetR, respectively (Figures 2A,B and **Supplementary Tables 1**)  The uniformly up-regulated DEGs in high BMD samples  Click here for additional data file

Paper: PMC7481435
